Paper: PMC13687066
Gene lists read by software from the paper's tables and supplementary files (Rummagene). Names were converted to human gene symbols, whatever the organism studied; row order is not kept.

Column: Table1.docx-0-Unnamed_3
Genes (9): CFD, MTR, MCAT, TFF2, ERMAP, TDO2, STS, ASAH1, MGAM
